Paper: PMC9010879
Gene lists read by software from the paper's tables and supplementary files (Rummagene). Names were converted to human gene symbols, whatever the organism studied; row order is not kept.

Column: DataSheet1.doc-0-RPM
Caption: Click here for additional data file
Genes (14): FAU, RPS23, RPS19, RPS17, RPS26, RPS28, RPS20, RPS16, RPS18, RPS21, RPS29, RPS24, RPS25, RPS27
